Paper: PMC10577908
Gene lists read by software from the paper's tables and supplementary files (Rummagene). Names were converted to human gene symbols, whatever the organism studied; row order is not kept.

Column: 12894_2023_1331_MOESM1_ESM.xlsx-genesets-Supplementary_Table1_Human_apoptosis-related_genes_downloaded_from_GSEA
Caption: and clinical information of BLCA patients were obtained from the TCGA database (https://portal.gdc.cancer.gov//) and GSE**1**  Additional file 1: Supplementary Table1. Human apoptosis-related genes downloaded from GSEA
Genes (2251): AAAS, AARS1, AATF, ABCA2, ABCA7, ABCB6, ABCB9, ABCC10, ABHD10, ABHD14A, ABI2, ABL1, ABR, ABRAXAS2, ACAA2, ACAT1, ACER2, ACIN1, ACKR2, ACKR3, ACKR4, ACOT13, ACOT2, ACOT9, ACSM3, ACVR1, ACVR1B, ACVR1C, ADA, ADAM17, ADAM19, ADAM8, ADARB1, ADCK2, ADCY3, ADCY9, ADCYAP1, ADD1, ADD2, ADGRB1, ADIPOQ, ADM, ADNP, ADORA1, ADORA2A, AEBP1, AEN, AGAP2, AGER, AGFG1, AGO1, AGPAT5, AGPS, AGRN, AGT, AGTR2, AIFM1, AIFM3, AIMP1, AK2, AKAP10, AKAP12, AKIP1, AKR1C3, AKT1, AKT1S1, AKT2, AKT3, ALDH1B1, ALDH2, ALDH4A1, ALKBH1, ALKBH7, ALOX12, ALOX15, AMBRA1, AMOT, ANAPC10, ANGPT1, ANGPTL4, ANKMY2, ANKRD10, ANKRD2, ANLN, ANO6, ANP32B, ANXA1, ANXA2, ANXA5, ANXA6, ANXA7, AP1G2, AP3B1, AP5Z1, APAF1, APBB2, APC, APH1B, API5, APIP, APOE, APOH, APP, APPL1, APPL2, AQR, AR, ARF3, ARF6, ARG2, ARHGAP29, ARHGAP35, ARHGAP4, ARHGAP5, ARHGEF10, ARHGEF17, ARHGEF2, ARL6IP5, ARMCX5-GPRASP2, ARMCX6, ARPC1B, ARPC2, ARPP19, ARRB1, ARRB2, ARRDC1, ARRDC4, ASAH2, ASCL1, ASH2L, ASPM, ATAD2, ATAD5, ATF1, ATF2, ATF3, ATF4, ATF6, ATG2A, ATG3, ATM, ATN1, ATP13A2, ATP1A1, ATP2A1, ATP2A2, ATP5F1B, ATP5IF1, ATP5MG, ATP5MJ, ATP6AP1, ATP6V1B2, ATP7B, ATP8A1, ATR, ATXN1, ATXN3, AURKA, AURKB, AVEN, AVP, AXL, B3GALNT1, B4GAT1, BABAM2, BACE1, BACH1, BACH2, BAD, BAG1, BAG3, BAG5, BAG6, BAK1, BARHL1, BASP1, BATF, BAX, BAZ2B, BBC3, BCAP31, BCAT2, BCL10, BCL11A, BCL11B, BCL2, BCL2A1, BCL2L1, BCL2L10, BCL2L11, BCL2L12, BCL2L13, BCL2L2, BCL3, BCL6, BCLAF1, BCR, BDH1, BDH2, BDKRB2, BDNF, BECN1, BET1, BEX3, BHLHE40, BID, BIK, BIN3, BIRC2, BIRC3, BIRC5, BIRC6, BIRC7, BLCAP, BLK, BLOC1S2, BLTP2, BLZF1, BMF, BMP4, BMP5, BMP7, BMPR1B, BMPR2, BMX, BNIP1, BNIP2, BNIP3, BNIP3L, BOK, BRAP, BRCA1, BRCA2, BRD3, BRD3OS, BRSK2, BST2, BTG1, BTG2, BTG3, BTK, BTN3A3, BUB1, BUB3, BZW2, C1QBP, C1orf216, C2, C3, C4A, C4B, C5AR1, C8orf33, CAAP1, CAB39L, CAD, CAMK2A, CAMK2D, CANX, CAP1, CAP2, CAPN1, CAPN10, CAPN2, CAPZA2, CARD10, CARD8, CASP1, CASP10, CASP12, CASP14, CASP2, CASP3, CASP4, CASP5, CASP6, CASP7, CASP8, CASP8AP2, CASP9, CAST, CAV1, CBR1, CCAR2, CCDC6, CCK, CCL19, CCL2, CCL21, CCL3, CCL5, CCN1, CCN2, CCNB1, CCNB1IP1, CCNE1, CCNE2, CCP110, CCR5, CCR7, CCT5, CD14, CD160, CD163, CD163L1, CD22, CD24, CD248, CD27, CD274, CD28, CD2AP, CD300LF, CD34, CD36, CD38, CD3D, CD3E, CD3G, CD40, CD40LG, CD44, CD48, CD5, CD55, CD58, CD5L, CD6, CD7, CD70, CD74, CD79B, CD86, CD9, CD99, CDC25B, CDC27, CDC34, CDC42, CDC6, CDH1, CDH4, CDIP1, CDK1, CDK14, CDK17, CDK5, CDK5R1, CDK5RAP3, CDK9, CDKN1A, CDKN1B, CDKN2A, CDKN2D, CDKN3, CEBPB, CEBPG, CEBPZ, CECR2, CELF1, CELSR2, CENPF, CEP43, CEP55, CERS6, CETN3, CFDP1, CFI, CFLAR, CHAC1, CHCHD10, CHD4, CHD8, CHEK1, CHEK2, CHL1, CHMP2A, CHMP2B, CHMP7, CHP1, CHP2, CHUK, CIB1, CIDEA, CIDEB, CIDEC, CILK1, CIT, CITED1, CIZ1, CKAP4, CLC, CLCF1, CLEC16A, CLEC5A, CLEC7A, CLK1, CLK3, CLN3, CLSPN, CLSTN1, CLTB, CLU, CNOT7, CNTF, CNTFR, COA3, COA8, COL18A1, COL2A1, COL4A2, COL4A3, COL4A6, COLEC11, COLEC12, COLGALT1, COPS2, COPS3, COPS5, COPS6, CORO1A, COTL1, COX4I1, COX6A1, CPEB3, CPEB4, CPNE3, CPOX, CPVL, CRADD, CREB3, CREB3L1, CREB5, CREBZF, CREG1, CRELD2, CREM, CRH, CRIP1, CRK, CRKL, CRLF1, CRTC3, CRYAB, CRYZL1, CSF2, CSF2RB, CSNK2A1, CSNK2A2, CSPG5, CTDSP2, CTH, CTNNA1, CTNNB1, CTNS, CTSC, CTSH, CTSL, CTSZ, CTTN, CUL1, CUL2, CUL3, CUL4A, CUL5, CUX1, CX3CL1, CX3CR1, CXCL1, CXCL10, CXCL11, CXCL12, CXCL16, CXCL2, CXCL8, CXCR2, CXCR4, CYB5R1, CYB5R2, CYCS, CYFIP2, CYLD, CYP1B1, CYP39A1, CYSLTR1, CYTH2, DAB2IP, DAG1, DAP, DAP3, DAPK1, DAPK2, DAPK3, DAPL1, DAXX, DBH, DBN1, DBNL, DCC, DCTN6, DDB2, DDHD2, DDIAS, DDIT3, DDIT4, DDX39A, DDX3X, DDX3Y, DDX47, DDX5, DECR1, DECR2, DEDD, DEDD2, DELE1, DENND1A, DENND1C, DENND2D, DENND5A, DEPP1, DEPTOR, DFFA, DFFB, DHCR24, DHCR7, DHRS2, DHX9, DIABLO, DICER1, DIDO1, DIO1, DIO3, DIPK2A, DLC1, DLGAP5, DLL1, DLX1, DMBT1, DNAJA1, DNAJA3, DNAJB6, DNAJB9, DNAJC10, DNAJC2, DNAJC5, DNAL4, DNASE1L3, DNASE2, DNASE2B, DNM1L, DNMT1, DNMT3A, DNPEP, DOCK2, DOCK8, DOP1B, DPEP1, DPF2, DPY19L1, DPYSL2, DRAXIN, DSG1, DSG2, DSG3, DSP, DST, DTNA, DUSP1, DUSP3, DUSP8, DUT, DYRK1A, DYRK2, E2F1, E2F2, E2F3, E2F6, EAF2, EBAG9, ECSCR, EDA2R, EDN1, EDRF1, EEF1A1, EEF1D, EFNA1, EFR3A, EGLN2, EGLN3, EGR3, EIF2AK3, EIF2B5, EIF2S1, EIF3F, EIF4E, ELAPOR1, ELL3, ELOVL1, ELOVL6, EMC7, EMP3, EN1, EN2, ENDOD1, ENDOG, ENDOU, ENO1, ENO2, ENPP1, ENPP2, ENPP3, ENSA, EP300, EP400, EPB41L2, EPHA2, EPHA7, EPHB2, EPHB4, EPO, ERBB2, ERBB3, ERBB4, ERCC5, ERCC6, ERN1, ERO1A, ERP29, ESYT1, ETS2, ETV6, EXO1, EXOC5, EXOG, EYA1, EYA2, EYA3, EYA4, F13A1, F2R, F2RL1, F3, F9, FADD, FADS1, FADS2, FAF1, FAF2, FAIM, FAIM2, FAM114A1, FAM162A, FAM174B, FANCA, FANCF, FANCI, FAP, FAS, FASLG, FASTK, FAT2, FBH1, FBN2, FBXO28, FBXW7, FCER1G, FCN1, FCN2, FCN3, FDXR, FEM1B, FES, FGA, FGB, FGF10, FGF2, FGF20, FGF21, FGF4, FGF8, FGF9, FGFR1, FGFR2, FGFR3, FGG, FHIT, FHL2, FIG4, FIGNL1, FIS1, FLCN, FLII, FLNA, FLNC, FLT3LG, FNDC3B, FNIP1, FNIP2, FNTA, FOCAD, FOXB1, FOXC1, FOXC2, FOXJ3, FOXL2, FOXN1, FOXN3, FOXO3, FOXP1, FOXP3, FOXQ1, FSCN1, FTSJ1, FUCA1, FUS, FXN, FXR1, FYN, FZD2, FZD3, FZD5, FZD9, G0S2, G3BP1, G6PD, GAB2, GABARAP, GABARAPL1, GABRA5, GABRB2, GABRB3, GADD45A, GALK1, GAMT, GAPDH, GAS2, GAS6, GATA1, GATA2, GATA3, GATA4, GATM, GBP1, GCG, GCHFR, GCLC, GCLM, GDF5, GDNF, GEM, GEMIN2, GFRAL, GFUS, GGA2, GGCT, GGCX, GHSR, GIMAP8, GINS1, GLB1, GLB1L2, GLDC, GLI3, GM2A, GMFG, GMNN, GNA13, GNAI1, GNAI2, GNAI3, GNAQ, GNAS, GNPDA1, GNS, GOSR1, GPAM, GPC1, GPER1, GPI, GPLD1, GPN1, GPRASP3, GPX1, GRHPR, GRID2, GRIK2, GRIK5, GRIN1, GRINA, GRK6, GRM4, GRN, GSDMD, GSDME, GSE1, GSK3A, GSK3B, GSKIP, GSN, GSR, GSTM1, GSTO1, GSTP1, GTF2F1, GTF2H2, GTF2H5, GTF2I, GTF2IRD1, GTF3C1, GTF3C3, GTPBP6, GULP1, GYS1, GZMB, GZMH, H1-0, H1-1, H1-2, H1-3, H1-4, H1-5, H2AC13, H2AC18, H2AC20, H2AC6, H2AZ2, H2BC10, H2BC11, H2BC12L, H2BC6, H2BC7, HADHA, HAND2, HBS1L, HCAR2, HCCS, HCLS1, HDAC1, HDAC4, HDAC9, HEBP2, HERPUD1, HEXIM1, HEY2, HGF, HGS, HGSNAT, HHIPL1, HIC1, HIF1A, HIGD1A, HINT1, HIP1, HIP1R, HIPK1, HIPK2, HIRA, HLA-A, HLA-B, HLA-DRB4, HLA-E, HLA-F, HLA-G, HMGB1, HMGB2, HMGB3, HMGCR, HMGN1, HMOX1, HNF1B, HNRNPA2B1, HNRNPDL, HNRNPK, HOMER1, HOXA10, HOXA5, HOXB5, HOXB6, HOXB7, HOXD4, HRAS, HRK, HSBP1, HSF1, HSH2D, HSP90AB1, HSPA12A, HSPA1A, HSPA1B, HSPA1L, HSPA5, HSPA8, HSPB1, HSPB6, HSPBP1, HSPD1, HSPE1, HSPH1, HTRA2, HTT, HUS1, HYAL2, HYOU1, ICAM1, ID4, IDH1, IDO1, IER3IP1, IFFO1, IFI16, IFI27, IFI30, IFI35, IFI44, IFI44L, IFI6, IFIH1, IFIT3, IFIT5, IFITM1, IFITM3, IFNB1, IFNG, IFRD1, IFT27, IFT57, IGF1, IGF2R, IGFBP5, IGL, IGLL1, IGLL5, IGSF3, IKBKB, IKBKE, IKBKG, IL10, IL12A, IL12B, IL12RB1, IL13, IL1A, IL1B, IL1R1, IL1RAP, IL2, IL20RA, IL23A, IL23R, IL2RA, IL3, IL32, IL33, IL3RA, IL4, IL6, IL6R, IL7, IL7R, ILK, ILRUN, IMPA2, INCA1, ING2, ING5, INHBA, INHBB, INS, INSIG1, INSM1, INTS1, INTS9, IPMK, IPO13, IRAG2, IRAK1, IRAK2, IRAK3, IREB2, IRF3, IRF4, IRF7, IRF8, IRF9, IRS2, ISCU, ISG15, ISG20, ISL1, ITCH, ITGA1, ITGA2, ITGA4, ITGA6, ITGA7, ITGAM, ITGAV, ITGB1, ITGB3, ITGB5, ITGB7, ITM2C, ITPK1, ITPKB, ITPR1, ITPR3, ITPRIP, ITSN1, IVNS1ABP, JAG2, JAK2, JAK3, JCAD, JCHAIN, JMJD6, JMY, JUN, KANK1, KAT5, KCNB1, KCNN3, KDELR1, KDELR2, KDM1A, KDM2B, KDM5C, KDM5D, KDR, KHDC1, KHDC1L, KHK, KIAA0930, KIF14, KIN, KITLG, KLF6, KLHL21, KLHL9, KNTC1, KPNA1, KPNA5, KPNB1, KRAS, KRIT1, KRR1, KRT18, KRT8, KYAT3, LAMA5, LAMB2, LAMB4, LAMP1, LANCL1, LAP3, LASP1, LCK, LCN2, LDAH, LDB3, LEF1, LGALS12, LGALS13, LGALS14, LGALS16, LGALS3, LGALS3BP, LGALS9, LGALSL, LGMN, LIG1, LIG4, LILRB1, LITAF, LMBR1L, LMNA, LMNB1, LOC102724971, LOXL2, LOXL3, LOXL4, LPCAT1, LRIF1, LRP1, LRP4, LRP5, LRP6, LRRK2, LSM1, LSM4, LSM5, LSM6, LSR, LTBP1, LTBR, LTK, LXN, LY75, LY9, LY96, LYN, MADD, MAEA, MAEL, MAG, MAGEA3, MAGED1, MAGEH1, MAK16, MAL, MAP2K3, MAP2K4, MAP2K5, MAP3K1, MAP3K11, MAP3K12, MAP3K14, MAP3K5, MAP4, MAP4K1, MAP4K4, MAP4K5, MAPK1, MAPK3, MAPK6, MAPK7, MAPK8, MAPK8IP1, MAPK8IP2, MAPK9, MAPKAPK3, MAPRE2, MAPT, MARCHF2, MARCHF7, MARCO, MARK2, MAST2, MAT2A, MATK, MAX, MAZ, MBD2, MBP, MBTPS1, MBTPS2, MCL1, MCM2, MCM3, MCM4, MCM6, MCUB, MDK, MDM2, MECP2, MED13L, MED21, MEF2C, MEGF10, MEIS2, MEIS3, MELK, MEN1, MERTK, MEST, METAP1, METTL13, METTL21C, MFAP1, MFF, MFGE8, MFHAS1, MFN2, MGAT2, MGAT5, MGST2, MICA, MID1, MIF, MIPEP, MIS18BP1, MKI67, MKLN1, MKNK2, MLEC, MLH1, MLKL, MLLT11, MMP9, MNT, MOAP1, MOB4, MPV17L, MPZL1, MRPL34, MRPL57, MRPS22, MRPS33, MSH2, MSH6, MSR1, MSRB1, MSRB2, MSX1, MSX2, MT-CO2, MT1F, MT1X, MT3, MTCH1, MTCH2, MTMR2, MTNR1B, MTO1, MTOR, MTRF1, MUC1, MUL1, MX1, MX2, MYB, MYBBP1A, MYBL1, MYBL2, MYC, MYCBP, MYD88, MYH10, MYO10, MYO1E, MYO9B, MYOCD, MYOM2, N4BP1, NAA35, NACC2, NADK, NAE1, NAGA, NAIF1, NAIP, NANOS3, NAXD, NBEAL2, NBN, NCAPD3, NCAPG, NCDN, NCK1, NCK2, NCKAP1L, NCOR2, NCSTN, NDNF, NDUFA13, NDUFAF1, NDUFB8, NDUFS3, NECAP1, NEFL, NEK3, NEK7, NEMP1, NES, NEUROD1, NF1, NFATC4, NFE2L2, NFIB, NFKB1, NFKBIA, NFKBID, NGF, NGFR, NHERF1, NHLH2, NINJ1, NINL, NISCH, NIT2, NKX2-5, NKX3-1, NLE1, NLRC4, NLRP1, NLRP12, NLRP2, NLRP3, NME4, NME5, NMI, NMNAT1, NMT1, NOAZFP, NOC2L, NOD1, NOD2, NOG, NOL3, NOMO1, NONO, NOS3, NOSIP, NOTCH1, NOTCH2, NOTCH3, NOX1, NPC2, NPM1, NPRL2, NPTX1, NQO1, NQO2, NR1D2, NR1H3, NR3C1, NR4A2, NR4A3, NRAS, NRBP2, NRGN, NRIP1, NRP1, NSG1, NSMF, NTF3, NTF4, NTRK1, NTRK2, NUDT1, NUDT11, NUP205, NUP210, NUP42, NUP58, NUP98, NUPR1, NUSAP1, NXN, OAS1, OAS2, OASL, OBSL1, OCEL1, OCLN, OGDH, OGFR, OLIG2, OPA1, OSER1, OSR2, OTUD3, OTUD4, OXA1L, OXR1, OXSR1, P2RX1, P2RX4, P2RX7, P3H3, P4HA1, P4HB, PAK2, PAK3, PAK4, PAK5, PAM16, PANK3, PARD6A, PARK7, PARN, PARP1, PARP12, PARP2, PARP4, PAWR, PAX2, PAX8, PBK, PCBD1, PCDH7, PCDHGC3, PCGF2, PCK1, PCM1, PCMT1, PCNA, PCSK9, PCTP, PCYT2, PDCD1, PDCD10, PDCD11, PDCD2, PDCD4, PDCD5, PDCD6, PDCD6IP, PDCL, PDE1A, PDE4B, PDE4D, PDE8A, PDGFD, PDIA3, PDIA4, PDK1, PDK2, PDLIM1, PDLIM2, PDPK1, PDX1, PEA15, PEAR1, PEG10, PELI1, PELI3, PEMT, PERP, PEX1, PEX13, PEX3, PF4, PFAS, PFDN2, PFDN4, PFKP, PGAM1, PGAM5, PGBD1, PGM1, PHIP, PHLDA3, PHYH, PI4KB, PIAS4, PIDD1, PIGT, PIH1D1, PIK3CA, PIK3CB, PIK3CD, PIK3CG, PIK3R1, PIK3R2, PIK3R3, PIK3R5, PIM2, PIN1, PINK1, PIP, PIR, PITPNA, PITPNB, PITX1, PITX3, PKIG, PKN1, PKP1, PLA2G6, PLAGL2, PLAUR, PLCG1, PLCG2, PLEC, PLEKHF1, PLEKHF2, PLK2, PLK4, PLSCR1, PLTP, PLXNB2, PLXND1, PMAIP1, PML, PMPCA, PNMA1, PNO1, PNPLA6, PODXL, POLA2, POLB, POLG, POLR1F, POLR2A, POLR2M, POLR3F, PON2, POR, POU3F4, POU4F1, POU4F2, POU4F3, PPA2, PPARD, PPARG, PPARGC1A, PPAT, PPIF, PPM1A, PPM1F, PPP1CA, PPP1R10, PPP1R13B, PPP1R15A, PPP2CB, PPP2R1A, PPP2R1B, PPP2R2A, PPP2R5B, PPP3CA, PPP3CB, PPP3CC, PPP3R1, PPP3R2, PPP6R1, PPT1, PRAME, PRC1, PRDM11, PRDX2, PRDX3, PRDX5, PRELID1, PREP, PRG4, PRKAA1, PRKACA, PRKACB, PRKACG, PRKAR1A, PRKAR1B, PRKAR2A, PRKAR2B, PRKCA, PRKCB, PRKCD, PRKCG, PRKCH, PRKCI, PRKCQ, PRKDC, PRKN, PRKRA, PRKX, PRMT2, PRNP, PRODH, PRP4K, PRPSAP1, PRPSAP2, PRR7, PRSS12, PSEN1, PSEN2, PSMB8, PSMB9, PSMD10, PSME1, PSME3, PSPH, PSTPIP1, PTCRA, PTEN, PTGIS, PTGS2, PTH, PTK2, PTK2B, PTK7, PTPMT1, PTPN1, PTPN2, PTPN22, PTPRC, PTPRF, PTPRZ1, PTRH2, PTTG1IP, PXMP4, PYCARD, PYGL, QARS1, QPRT, RAB11A, RAB11FIP2, RAB14, RAB21, RAB27A, RAB31, RAB3GAP1, RAB5A, RAB7A, RAC1, RAC2, RACGAP1, RACK1, RAD1, RAD21, RAD51AP1, RAD54L, RAD9A, RAF1, RAG1, RALB, RAMP2, RAP1B, RAPGEF2, RAPSN, RARA, RASA1, RASGRP2, RB1, RB1CC1, RBBP6, RBCK1, RBM10, RBM14, RBM15B, RCAN1, RCHY1, RCN2, REEP2, RELA, RET, RETREG1, RFFL, RFPL1, RFTN1, RGCC, RGL2, RGS13, RGS16, RHOA, RHOB, RHOBTB3, RHOG, RHOH, RHOT1, RHOT2, RIMS3, RIPK1, RIPK3, RIT1, RLF, RNASE6, RND3, RNF126, RNF138, RNF183, RNF186, RNF19B, RNF34, RNF41, RNFT2, RNMT, ROBO1, ROBO2, ROCK1, RPE, RPH3AL, RPL10A, RPL11, RPL26, RPL3, RPL36AL, RPL8, RPLP0, RPN1, RPP25, RPS27L, RPS3, RPS4Y1, RPS6, RPS6KA1, RPS6KA3, RPS6KB1, RPS7, RRAS2, RRBP1, RRM1, RRM2B, RRN3, RRP8, RRS1, RSAD2, RSRC2, RTKN2, RTL10, RTN3, RTP4, RUBCN, RUBCNL, RUNX3, RWDD2B, RWDD3, RYBP, RYK, RYR2, S100A11, S100A8, S100A9, S1PR4, SAMHD1, SAMSN1, SARM1, SATB1, SATB2, SAV1, SBF1, SBSPON, SCAF11, SCAMP3, SCARA3, SCARA5, SCARB1, SCARB2, SCARF1, SCARF2, SCART1, SCCPDH, SCG2, SCN2A, SCO2, SCRIB, SCRT2, SDC1, SDC4, SDCBP, SDHB, SDHC, SEC14L1, SEC16A, SEC23IP, SECISBP2L, SELENBP1, SELENOK, SELENOS, SEMA5A, SENP1, SEPTIN11, SEPTIN4, SEPTIN9, SERF2, SERINC3, SERINC5, SERPINB1, SERPINB13, SERPINB9, SERPINE1, SERPINE2, SERPINF1, SERPINH1, SERPINI2, SET, SETMAR, SFN, SFPQ, SFRP1, SFRP2, SFRP4, SGCB, SGK3, SGMS1, SGPL1, SGPP1, SH2B2, SH3RF1, SHARPIN, SHH, SHISA5, SHMT1, SHOC2, SHOX2, SIAH1, SIAH2, SIDT1, SIGMAR1, SIKE1, SIRT1, SIRT2, SIRT4, SIRT5, SIVA1, SIX1, SIX3, SIX4, SKAP1, SKIC2, SKIL, SLAMF6, SLC16A3, SLC1A5, SLC25A16, SLC25A3, SLC25A4, SLC25A5, SLC25A6, SLC27A2, SLC29A1, SLC2A3, SLC30A10, SLC35F6, SLC37A4, SLC38A10, SLC39A10, SLC39A4, SLC3A2, SLC46A2, SLC5A6, SLC6A8, SLC7A11, SLC7A5, SLCO4A1, SLIT2, SLIT3, SLITRK5, SMAD3, SMAD5, SMARCE1, SMC2, SMC4, SMIM10L1, SMIM8, SMNDC1, SMPD3, SMPD4, SNAI1, SNAI2, SNAPC1, SNCA, SNCB, SNF8, SNRK, SNRPD1, SNU13, SNW1, SNX10, SNX19, SNX6, SOCS6, SOD1, SOD2, SORL1, SORT1, SOX9, SP1, SP100, SP140, SPAG5, SPATA2, SPDL1, SPG11, SPI1, SPINT2, SPN, SPOP, SPRY1, SPTAN1, SPTBN1, SPTBN2, SQLE, SRC, SREBF1, SRF, SRGAP2, SRGN, SRP54, SRPK2, SRPX, SRSF6, SS18, SSC4D, SSC5D, SSPN, SST, SSTR3, ST18, ST3GAL1, ST3GAL5, STAB1, STAB2, STAM, STAMBP, STAP1, STAR, STAT1, STAT3, STAT6, STC1, STK11, STK17A, STK17B, STK24, STK25, STK26, STK3, STK4, STPG1, STRADB, STRN3, STX3, STX4, STXBP1, STYXL1, SUB1, SUCLG2, SULT1A2, SUOX, SUSD2, SV2A, SYF2, SYMPK, SYNE1, SYNE3, SYNGAP1, SYNGR3, SYNM, SYPL1, SYVN1, TAC1, TACC1, TADA2A, TAF1A, TAF1C, TAF5, TAF9, TAF9B, TALDO1, TAOK1, TAP1, TAP2, TARS1, TBC1D1, TBC1D10C, TBC1D2B, TBC1D9, TBC1D9B, TBCD, TBPL1, TBX1, TBX21, TCEA1, TCF25, TCF3, TCF4, TCF7, TCF7L2, TCL1A, TCN2, TCP1, TDRD7, TEK, TERT, TES, TFAP2A, TFAP2B, TFAP2D, TFAP4, TFDP1, TFDP2, TFG, TFPT, TFRC, TGDS, TGFB1, TGFB2, TGFB3, TGFBR1, TGFBR2, TGM2, THAP12, THBS1, THEM4, THEMIS, THRA, THRB, THUMPD1, THUMPD2, THYN1, TIA1, TIAL1, TICAM1, TICAM2, TIGAR, TIMELESS, TIMM17A, TIMM22, TIMM50, TIMM9, TIMP3, TINAG, TINAGL1, TIPARP, TJP1, TJP2, TLE1, TLK1, TLN1, TLR3, TLR4, TM2D1, TMBIM1, TMBIM6, TMC8, TMCC1, TMEM102, TMEM106C, TMEM109, TMEM117, TMEM123, TMEM131, TMEM147, TMEM14A, TMEM161A, TMEM35B, TMEM63A, TMPRSS13, TMPRSS15, TMPRSS2, TMPRSS3, TMPRSS4, TMPRSS5, TMT1A, TMX1, TNF, TNFAIP2, TNFAIP3, TNFAIP8, TNFRSF10A, TNFRSF10B, TNFRSF10C, TNFRSF10D, TNFRSF11A, TNFRSF12A, TNFRSF14, TNFRSF17, TNFRSF18, TNFRSF19, TNFRSF1A, TNFRSF1B, TNFRSF21, TNFRSF25, TNFRSF4, TNFSF10, TNFSF12, TNFSF14, TNFSF15, TNFSF9, TNIP2, TOMM20, TOP2A, TOP2B, TOPORS, TOR1AIP1, TOX, TOX3, TP53, TP53BP2, TP63, TP73, TPD52L1, TPT1, TPX2, TRADD, TRAF1, TRAF2, TRAF3, TRAF3IP2, TRAF3IP3, TRAF4, TRAF5, TRAF7, TRAM1, TRAP1, TRAPPC12, TREM2, TREX1, TRIAP1, TRIB3, TRIM13, TRIM16, TRIM2, TRIM21, TRIM22, TRIM27, TRIM32, TRIM39, TRIM44, TRIP6, TRPC1, TRPM7, TSC22D3, TSFM, TSG101, TSPO, TSPOAP1, TTK, TUB, TUBA1A, TUBA1B, TUBA1C, TUBB2A, TUBB3, TUBB4A, TULP1, TXNDC12, TXNDC5, TXNIP, TYK2, TYMS, TYRO3, TYROBP, TYW2, UACA, UBA3, UBAP2L, UBB, UBE2C, UBE2D1, UBE2H, UBE2K, UBE2L6, UBE2M, UBE2R2, UBE2T, UBE2V2, UBE4B, UBQLN1, UBR2, UBXN4, UCN, UFD1, UGCG, UGDH, ULK1, UNC50, UNC5A, UNC5B, URI1, UROS, USP13, USP17L24, USP28, USP34, USP47, USP53, USP7, USP9X, UTS2, VAV1, VCAN, VCF1, VCP, VDAC1, VDAC2, VDR, VEGFA, VEZT, VIL1, VIM, VNN1, VPREB1, VPS16, VPS35, VPS4A, VPS4B, VPS72, VSTM2L, VTN, VWA8, WASHC4, WASL, WDHD1, WDR35, WEE1, WFS1, WNT4, WNT5A, WTAP, WWOX, XBP1, XDH, XIAP, XK, XKR4, XKR5, XKR6, XKR7, XKR8, XKR9, XPA, XPC, XPO1, XPO7, XRCC2, XRCC5, YAP1, YBX3, YTHDC1, YWHAB, YWHAE, YWHAG, YWHAH, YWHAQ, YWHAZ, ZAP70, ZBED1, ZBTB18, ZBTB5, ZBTB6, ZC3H12A, ZC3H8, ZC3HAV1, ZC3HC1, ZCCHC24, ZEB2, ZFC3H1, ZFP36, ZFP36L1, ZFPM1, ZFX, ZKSCAN4, ZMPSTE24, ZMYND11, ZNF124, ZNF184, ZNF189, ZNF195, ZNF205, ZNF217, ZNF22, ZNF239, ZNF24, ZNF264, ZNF274, ZNF302, ZNF385A, ZNF385B, ZNF45, ZNF516, ZNF518A, ZNF529, ZNF544, ZNF622, ZNF623, ZNF84, ZNF93, ZPR1, ZSCAN9, ZSWIM2, ZWINT
